Gene lists read by software from the paper's tables and supplementary files (Rummagene). Names were converted to human gene symbols, whatever the organism studied; row order is not kept.

Genes (8): CCL2, CNP, CSPG4, CX3CL1, MAG, MBP, PTGS2, TLR4
Column: CNS-29-4018-s001.docx-0-Gene
Caption: either animals' body weight or brain weight were observed during the intermittent treatment (Figure **S1**)  Data S1  Click here for additional data file

Paper: PMC10651955
